Source: Rummagene, which extracts columns of genes from supplementary tables. Genes are given as human symbols even where the study used another organism, and not in the table's order.

Genes (9): GCG, COL27A1, CCDC80, NTS, BCHE, CD200, IL1B, COL5A1, MYH11
Column: ol-31-02-15430.nxml-Table_I-Unnamed_0

Genes (27): UGT2B17, PLA2G2A, CCDC80, VAV3, ABCB11, GAB3, CD200, DIPK2B, MYO7A, GCG, ROR2, DDC, NRG3, BEST4, MATN2, DAB1, NTS, CAMK1D, SORD, TSPAN7, CDHR1, SLIT1, REG4, IL1B, MRC2, DAPK1, PGC
Column: Supplementary_Data2.pdf-0-Gene_name

Genes (26): H2AX, GGCT, ORC1, BCHE, UBE2C, COL27A1, CHD7, CDCA8, LDHA, MCM2, SMPD2, CENPI, LAMC1, TCF19, MAP9, TARP, MYH11, XRCC2, COL5A1, KLHL29, MCM8, RPN1, SSR3, SDK1, HK2, HES6
Column: Supplementary_Data2.pdf-1-TRPM8

Paper: PMC12744927
